Paper: PMC6868239
Gene lists read by software from the paper's tables and supplementary files (Rummagene). Names were converted to human gene symbols, whatever the organism studied; row order is not kept.

Column: 41598_2019_53759_MOESM3_ESM.xlsx-DE_Proteins-Unnamed_2
Caption: Dataset 1
Genes (313): A1BG, A2M, ABI3BP, ACTN1, ADIPOQ, AFM, AGA, AGT, AHSG, AK1, ALDOA, ALDOB, AMBP, ANGPTL3, ANPEP, APCS, APOA1, APOA2, APOA4, APOB, APOC1, APOC2, APOC3, APOE, APOH, APOL1, APOM, ARG1, ARHGDIA, ARHGDIB, ARPC1B, ATRN, AZGP1, B2M, BCHE, BIN2, BLVRB, BPGM, BTD, C1QA, C1QB, C1QC, C1R, C1RL, C1S, C2, C3, C4B, C4BPA, C5, C6, C7, C8A, C8B, C8G, C9, CA1, CA2, CACNA2D1, CALD1, CALML5, CALR, CAP1, CAPZA1, CAPZB, CAT, CAVIN2, CD109, CD14, CD5L, CDH1, CDH13, CDH5, CDH6, CFB, CFH, CFHR1, CFHR5, CFI, CHGA, CHL1, CLEC3B, CLIC1, CLU, CNDP1, COL6A3, COLEC11, CORO1A, COTL1, CP, CPB2, CPN1, CPN2, CRISP3, CRP, CRTAC1, CSRP1, CST3, CSTA, CTBS, CTSD, CTTN, DBH, DBNL, DCD, DMTN, DSC1, DSG1, DSG2, DSP, ECM1, EFEMP1, ENO1, ENO2, ENPP2, ESD, F10, F11, F12, F13A1, F13B, F2, F5, F9, FAM20C, FBLN1, FCGBP, FCN3, FERMT3, FETUB, FGA, FGB, FGG, FLNA, FN1, GAPDH, GC, GDI2, GGH, GLIPR2, GMFG, GP1BA, GPLD1, GPX3, GSN, GSTO1, GSTP1, H4C1, HABP2, HBA1, HBB, HLA-C, HP, HPX, HRG, HSP90B1, HSPA1A, HSPA5, HSPA6, HSPA8, HSPB1, HSPG2, ICAM1, IGF2, IGF2R, IGFALS, IGFBP2, IGFBP3, IGFBP5, IL1RAP, ILK, ITIH1, ITIH2, ITIH3, ITIH4, KLKB1, KNG1, LASP1, LBP, LCAT, LCN1, LCN2, LCP1, LDHA, LDHB, LGALS3BP, LILRA2, LPA, LRG1, LUM, LYZ, MAN1A1, MAPRE1, MAPRE2, MASP1, MASP2, MBL2, MCAM, MMRN1, MSN, MTPN, MYH9, MYL6, NAP1L1, NID1, NRGN, NRP1, NUCB1, OLFM1, P4HB, PARK7, PCOLCE, PDE4DIP, PDIA3, PDIA4, PDLIM1, PEPD, PF4V1, PFN1, PGK1, PGLYRP2, PI16, PKM, PLEK, PLTP, PLXDC2, PON1, PPBP, PPIA, PPIB, PRAP1, PRDX1, PRDX2, PRG4, PRKCSH, PROC, PROS1, PROZ, PSMA1, PSMB6, PTGDS, PTPN18, PTPN6, PTPRJ, PVR, PZP, QSOX1, RBP4, RCN1, S100A4, S100A8, S100A9, SAA1, SAA4, SBSN, SELENOP, SEMA4B, SERPINA1, SERPINA10, SERPINA3, SERPINA4, SERPINA5, SERPINA6, SERPINA7, SERPINB1, SERPINB3, SERPINC1, SERPIND1, SERPINF1, SERPINF2, SERPING1, SH3BGRL3, SHBG, SNCA, SNED1, SOD1, SOD3, SPARCL1, SPP2, TAGLN2, TALDO1, TBCA, TF, TGFBI, TGOLN2, THBS4, TKT, TLN1, TMSB10, TMSB4X, TNXB, TPI1, TPM1, TPM4, TTN, TTR, TUBB1, VASN, VASP, VCAM1, VCL, VCP, VNN1, VTN, VWF, WDR1, YWHAB, YWHAE, YWHAG, YWHAH, YWHAQ, YWHAZ, ZYX
